Gene lists read by software from the paper's tables and supplementary files (Rummagene). Names were converted to human gene symbols, whatever the organism studied; row order is not kept.

Genes (185): AACS ABCD3 ABCF2 ACAP2 ACBD3 ACOX3 ACSL1 ACSL3 ACSL4 ACTC1 ACTN1 ACTN4 ADRM1 AGPS AIFM1 AKAP8 ALDH18A1 ALDH2 AMPD3 ANXA6 ARPC4 BAG6 CALR CD34 CD44 CMC1 COPB2 COPG1 COPG2 CPT1A CPT2 CSDE1 CTNNB1 CTNND1 CUL1 CUL2 CUL3 CUL4B CUL5 DDX1 DDX17 DDX21 DDX3X DDX5 DHX15 DNM1L DPP3 EEF1A1 EEF2 EFR3A EIF3A EIF3B EIF3C EIF3L ESYT2 FKBP9 FLNA FLNB FUBP1 FXR1 GAA GFM1 GNL3 GPD2 GSTA1 GSTA4 GSTM1 GSTM2 GSTP1 GSX1 HADHA HCFC1 HMGB1 HMGB2 HMOX1 HNRNPM HNRNPU HOOK3 HPRT1 HSD17B10 HSPA9 HSPB1 ILF3 IPO5 KHSRP KPNB1 LAMP1 LAMP2 LIMA1 LMNA LMNB1 LMNB2 LPP LSS MBP MCCC1 MCM2 MCM4 MCM5 MCM7 MIF MOGS MTA1 MTA2 MTDH MTX2 MYH9 MYL6 MYOF NCAM1 NCBP1 NOC2L NOP2 NOP56 NOP58 NPLOC4 NSF NSUN2 NUP93 NXF1 OPA1 P4HB PABPC1 PCCA PDIA3 PDIA4 PLOD1 PLOD3 PNPT1 PPM1G PRDX1 PRDX3 PRDX4 PRDX6 PSMD1 PSMD2 PSMD6 PTCD3 PYGB RAB14 RAB5C RALB RHOT1 RPL14 RPN1 RPN2 RRBP1 RRM1 SCFD1 SCO2 SDHA SF3A1 SFPQ SNX1 SNX2 SNX9 SPAG1 SRP68 SRPRA STK4 STRN3 STT3A SUN2 SYK SYNC TEX10 THOP1 TMOD3 TNPO1 TNPO2 TRAP1 TRIM28 TRMT1 TSN TXLNA UBA1 UFL1 VCL VDAC1 VPS35 WDR1 XDH XRCC5 XRCC6 ZYX
Column: ADVS-12-2409250-s004.xlsx-HA-TTK_IP-MS-Unnamed_4

Genes (172): AACS ABCD3 ABCF2 ACAP2 ACBD3 ACOX3 ACSL1 ACSL3 ACSL4 ACTC1 ACTN1 ACTN4 AGPS AIFM1 AKAP8 ALDH18A1 ALDH2 AMPD3 ANXA6 BAG6 CALR CD34 CD44 CMC1 COPB2 COPG1 COPG2 CPT1A CPT2 CSDE1 CTNNB1 CTNND1 CUL1 CUL2 CUL3 CUL4B CUL5 DDX1 DDX17 DDX21 DDX3X DDX5 DHX15 DNM1L DPP3 EEF2 EFR3A EIF3A EIF3B EIF3C EIF3L ESYT2 FKBP9 FLNA FLNB FUBP1 FXR1 GAA GFM1 GNL3 GPD2 GSTA1 GSTA4 GSTM1 GSTM2 GSTP1 GSX1 HADHA HCFC1 HMGB1 HMGB2 HMOX1 HNRNPM HNRNPU HOOK3 HPRT1 HSD17B10 HSPB1 ILF3 IPO5 KHSRP KPNB1 LAMP1 LAMP2 LIMA1 LMNA LMNB1 LMNB2 LPP LSS MCCC1 MCM2 MCM4 MCM5 MCM7 MIF MOGS MTA1 MTA2 MTDH MTX2 MYOF NCAM1 NCBP1 NOC2L NOP2 NOP56 NOP58 NPLOC4 NSF NSUN2 NUP93 NXF1 OPA1 P4HB PCCA PDIA3 PDIA4 PLOD1 PLOD3 PNPT1 PPM1G PRDX1 PRDX3 PRDX4 PRDX6 PTCD3 PYGB RAB14 RAB5C RALB RHOT1 RPL14 RPN1 RPN2 RRBP1 RRM1 SCFD1 SCO2 SDHA SF3A1 SFPQ SNX1 SNX2 SNX9 SRP68 SRPRA STK4 STRN3 STT3A SUN2 SYK SYNC TEX10 THOP1 TNPO1 TNPO2 TRAP1 TRIM28 TRMT1 TSN TXLNA UBA1 UFL1 VCL VDAC1 VPS35 WDR1 XDH XRCC5 XRCC6 ZYX
Column: ADVS-12-2409250-s004.xlsx-HA-TTK_IP-MS-Unnamed_7

Paper: PMC11809377
